Paper: PMC7691513
Gene lists read by software from the paper's tables and supplementary files (Rummagene). Names were converted to human gene symbols, whatever the organism studied; row order is not kept.

Column: 41598_2020_Article_77732.nxml--Gene
Caption: genes in males and five genes in females, independently of the EO intake (Table **2**)  Placement and EO effects on blood RNA expression in 34-day-old chickens after a negative postnatal experienceControlMalesBRD9PTPLBASPMCOX2PIK3AP1DUS4LFemalesMEX3ATMEM125ZSWIM1PIT54SOD3
Genes (10): ASPM BRD9 DUS4L HACD2 MEX3A MT-CO2 PIK3AP1 SOD3 TMEM125 ZSWIM1
